Paper: PMC2694838
Gene lists read by software from the paper's tables and supplementary files (Rummagene). Names were converted to human gene symbols, whatever the organism studied; row order is not kept.

Column: 1471-2164-10-241-S3.xls-Sheet1-Commonly_altered_genes_by_ZNF191_overexpression_and_knockdown
Caption: genes with differential expression can be found at the website . Microarray showed that **3**  Additional file 3Commonly altered genes by ZNF191 overexpression and knockdown. Table S3 consists of the regulated probes by ZNF191 overexpression and knockdown, containing the assigned designations (Accession number and sequence name), the fold of changed expression and PValueLogRatio (smaller than 0.05) for these genes  Click here for file
Genes (687): RTL5, COL4A4, GAB1, IBTK, ZNF493, THBS1, PHIP, RFX6, STX11, GMFB, CD44, MLLT10, TFPI, TRMT1L, RPA4, SEMA3D, NAP1L1, DUSP3, PLXNA4, INHBA, ATE1, CUX2, ZNF711, MYOF, CYP1A1, AHI1, HAUS2, FCHO2, BRCA1, TAC1, CYP24A1, EVI5, LIPG, RNASEH1, ANKRD1, EGR1, FREM1, ELMOD2, IL17F, NTNG2, RAB11FIP3, BTG2, RPL7, KITLG, TRIM44, TGFBI, PCK1, SPAG9, SRCIN1, RPS25, DQX1, ZNF563, AJUBA, COL19A1, SGPL1, ARHGEF39, CCDC178, DMRT1, UGT8, CATSPER1, RIOX2, MIMS2, ANOS1, ALG3, ZNF431, GOLGB1, RARS1, PHLDA1, IL20RA, MDK, SYCP2, TLE2, ZNF24, SULF1, PTPRR, ZBTB24, ZFP82, LMOD1, LANCL1, DPYSL4, P3H2, COL14A1, MANEA, DRAP1, NECTIN1, C5, PLXNB1, BCL2L11, CLMP, ZNF430, TRPC1, MAPK4, LIN7A, EDEM1, MNT, CTTNBP2, PNLIPRP2, REL, HMGCS1, ITGA8, HPSE, SLC35A3, GCNA, CDADC1, TEX10, TET1, CEMIP, FOSL2, PGM3, DUSP6, FHIP2A, NAP1L2, DTNA, RABGAP1L, COL4A3, SLC24A5, HACE1, LRP1, ADAM23, PWWP3B, PIWIL4, HMCN1, ADCY1, NUP98, TESMIN, ACP3, CALB1, PPP1R12B, SIAE, PLAAT2, RPLP0, PHLDA2, TTC33, PMS1, NR0B1, PANK3, AOPEP, PCDH9, PPP4R4, ZFAND3, KLHL22, NREP, ITGA9, RAB33A, CCL26, KLHL32, TENM4, BEX1, ABCA5, RB1, LETM1, PCM1, NEBL, PPP2R3A, SNAP25, COMMD4, MMD, TLE5, TBC1D5, ATP10D, ACTA2, ONECUT1, BRCA2, INPP5D, GSTA4, ADAM22, KCNN4, GPC4, EPHA7, ZNF107, CTCFL, SECTM1, METTL1, ZKSCAN1, AP1S2, PLEKHG3, THADA, FAM20A, KCNE5, MKX, RTL9, DNAJC7, FADS2, EMG1, ILKAP, SMARCA1, NRCAM, ATP2A2, ADAMTS5, HMGN5, MYOZ2, COL18A1, MDGA1, AMBN, GRK4, GSTM2, CRYL1, IFRD2, VGLL4, DMRTC1, RORB, ZC3H6, PROX1, CUL4B, PLEK2, SLAMF7, PLAG1, GNAS, PTGR2, FADS1, F5, NRIP1, CRYZL1, TSPAN2, RBP1, PNPLA7, NUDT12, TRIM74, CD37, COQ2, FILIP1, GSTA2, RGP1, FGF12, GNG2, PMAIP1, ITPK1, SLC22A3, CXXC4, PARM1, UBE2I, SCAF11, GADD45B, SNAI1, CILP, FZD10, ACACA, PCDH7, ADAM11, CDH24, FKBP1A, ZNF277, KIAA1143, IYD, DENND2A, ABCA3, CXCR4, ZNF92, SELENOP, ACTR3B, AMOTL1, SLC2A13, LDHB, TCIM, M6PR, HELLS, SANBR, SEMA6A, PDGFRB, IMPACT, ZNF587, COTL1, ASMTL, KLHL18, MYO6, BAX, CFAP70, EIF1AX, RASSF4, CCDC68, KLHL3, DHRS9, MMP11, ZNF429, PRKACB, NOCT, MAGEC1, SLC16A14, GTF2A1, CASP4, GNG4, RPS6KA3, EZR, MCL1, CFAP97, CTNNA3, PRKCA, PGAP1, SLC6A16, NELL2, RHEBL1, RTRAF, DESI2, ZNF91, SLC8A3, ZNF655, CIP2A, MAP3K20, HSPA1A, VPS13B, CWF19L1, VDR, STAU2, SLC25A51, LRP1B, MICU3, SLC4A4, MAOB, MCFD2, PPM1A, TMEM35A, TRAPPC6B, ATP6V1B1, SLC44A2, SLC38A2, NID2, TRPM6, ASPH, SYNE2, PPIL6, SH3YL1, FBXW10, RRP9, NPTX2, AMY1A, TAGLN, PIK3R3, STX7, CCSER2, ZNF441, TUBA4A, CPEB3, CEACAM1, CXCL12, CXADR, RASGRP1, VEGFA, SLC25A24, CCP110, ATP7A, DNAH11, TTC3, P2RY1, HTRA1, ZNF626, NMNAT2, PIKFYVE, SCUBE2, MYOM2, JAK1, GNB5, TXNRD1, MAP4K5, MEST, ZNF610, ZNF100, DIS3, FOLR2, LHCGR, ID2, IGFBP5, SMAD7, MDM2, KRTAP4-7, TP53INP1, SOX11, TNKS2, FAM13C, BST2, EYA4, TSPAN9, C1QTNF2, BKGD, PCSK9, ARHGEF16, TCEAL7, SPRY4, TNNC2, TBC1D32, ETV5, TXNDC16, OLIG2, SLC3A2, EIF5A2, PNISR, CPA4, UTRN, RAPGEF6, ARRDC4, PCNP, TOX3, MKLN1, LRRC17, PRKG1, SERTAD1, NACC2, SLC6A6, JAM2, RPL38, SLC30A2, MADCAM1, NHS, SURF6, XRN1, ST6GALNAC2, TNPO1, SSR3, PKIA, DOP1A, TXNIP, TSPAN32, TCEA2, SNCAIP, POLK, MPHOSPH8, CABP7, CFAP45, PLPP7, TNPO3, LONRF3, NRG1, TNFSF4, CABCOCO1, CCNB2, EDN1, F11R, WFDC2, MFSD12, COL17A1, RHPN2, SAMD4A, SP1, LHX9, MBTD1, SHPRH, IRF6, CAVIN1, HPGD, AIF1, CLEC2D, FGFBP1, ATF2, BMPR2, FZD3, VAV1, IRAK4, SEMA5A, SMOC2, PLEKHH2, SH3RF2, KLF12, ERBB4, COL2A1, SMC5, RPL21, CGGBP1, CLUL1, WNT4, MOB1B, CD164, GTF3C4, ZCCHC2, RPL34, ETS1, PROS1, LEPR, VSTM4, NKX3-2, NRP2, ZNF479, IFI16, PSG4, ZCCHC7, PRKD3, PLCB1, GPC6, MTCP1, LRCH2, NOLC1, ARF3, C1QTNF6, H2AC11, RHOT1, MCCC2, RPL37, B4GALT6, ADGRB3, ALKAL1, ANXA8, CDK12, ZNF254, IGFBP3, CHURC1, CDKN2B, HUS1B, SPRED2, PIGZ, SORCS1, PURG, ZNF518A, ATF7IP2, KNTC1, WDR33, NECAB2, CCN2, ITIH5, TFPI2, ZDHHC21, PEG10, ZNF25, SEMA3E, SYTL4, SLC39A14, ZSCAN4, TMEM47, CRTAC1, FAT3, AR, RALGAPA1, MAP3K13, CSAD, CENPN, ARFGEF3, MYO9A, RHOXF1, FOXA2, ADGRF5, ZNF675, PPP1R12A, THG1L, ZNF83, PDGFRA, ATRX, ADD3, SFRP4, ETV4, FRYL, ENPP4, MBOAT2, USP31, RAB11FIP4, ZNF365, ZNF606, DIAPH2, GRWD1, UPP1, MGAT3, TOX, CALR3, SCLY, COLGALT2, STXBP5L, PLA2G7, ANTXR1, GRAMD1A, ZNF486, FBXO15, TOP2A, WDHD1, COL21A1, WASHC4, RGS4, CCDC191, JUNB, CHCHD3, PSIP1, ZNF208, ZNF117, FAM3B, TMOD2, RRP12, TUFT1, HNRNPA1, BEAN1, FEM1A, SNX10, FN1, ALOX5, SCAMP1, GPM6A, SPINK1, SLC7A5, GPC3, SLC35F6, C10orf95, SRPRB, ZNF273, CABP1, HOOK3, ARC, ARMCX3, WWOX, KATNBL1, OLIG1, GK, VPS41, SRPX2, CR2, ATP11C, ZNF275, AGGF1, STAG3, RUNX1, ZFP90, STON1, EIF3D, PLXDC1, ICAM5, PCSK1, SKIC3, GAPDH, DOK6, SRR, ZNF471, N4BP2L1, BAIAP2, IGDCC3, CARF, H2AC15, ARHGAP4, TSPOAP1, ICE2, GRB2, N4BP2, H4C13, ANKRD20A1, CCNA1, DUSP4, PRDM16, ZNF546, ZNF347, SLC17A5, CCNB3, DDX5, KLHDC1, RPL22, HOOK1, ACTN4, HIPK3, SLC1A1, LRRC14, TNFSF10, DPYSL2, DTX3L, STYK1, TSPAN12, ZNF85, HSD17B6, CLDN11, GABRE, SERPINB8, PPIA, MYH9, SENP7, ATM, CCN1, NHLRC2, INTS6L, CYBRD1, APAF1, CLTRN, SSX2IP, FBLN1, SLC6A15, SACK1B, GAPDHS, MLH3, CLGN, CREB3L2, CLTC, ADD2, FNBP1L, GOLGA1, PAQR8, EIF3C, FKTN, DSCAM, FOSB, RPL30, ATRNL1, ZNF264, DLST, AKAP11, RECK, PDCD6IP, VN1R1, CAPS2

Column: 1471-2164-10-241.nxml--Unnamed_0
Caption: comprise more than eight genes in a class. Several significant (i.e., z score > **2**)  List of genes involved in the signal pathwaysGene symbolRegulation of kinase activityRB1GADD45BPKIATIZ/ZNF675SPRY4DUSP6RGS4SPRED2NRG1ZAK/MLTK_HUMANEDN1PRKD3KITLGC1QTNF6C5MAP4K5CCNA1CDKN2BCKS1BSERTAD1AngiogenesisCEACAM1COL18A1CTGFMYH9NRP2PLXDC1VEGFCXCL12CYR61SEMA5AIL17FRUNX1THBS1Brain developmentAPAF1ATMSEPP1SMARCA1ATRXNOTCH3PRKG1ATP7AFOXP2CEP290Response to DNA damage stimulusZAK/NP_598407.1BRCA1BRCA2BTG2Q6P2G2_HUMANRBM14MLH3N4BP2_HUMANPMS1
Genes (47): ATM, RUNX1, VEGFA, DUSP6, PRKD3, PRKG1, SMARCA1, KITLG, SELENOP, CCNA1, FOXP2, SPRED2, SERTAD1, CXCL12, ATP7A, RBM14, BRCA1, BTG2, CCN2, CEACAM1, ATRX, CEP290, NRP2, SEMA5A, PLXDC1, MAP4K5, THBS1, BRCA2, PMS1, MLH3, C5, MYH9, CKS1B, NRG1, EDN1, RGS4, IL17F, APAF1, CDKN2B, COL18A1, PKIA, GADD45B, SPRY4, NOTCH3, CCN1, RB1, C1QTNF6

Column: 1471-2164-10-241-S2.xls-Sheet1-Regulated_genes_by_ZNF191_knockdown
Caption: genes with differential expression can be found at the website . Microarray showed that 3**2**  Additional file 2Regulated genes by ZNF191 knockdown. Table S2 consists of the regulated probes by ZNF191 knockdown, containing the assigned designations (Accession number and sequence name), the fold of changed expression and PValueLogRatio(smaller than 0.05)for these genes  Click here for file
Genes (1543): FHL2, LHX9, SNCAIP, DHRS9, YARS1, SORCS1, TMSB4X, AMOT, STX11, PA2G4, RPS6KA3, RPL17, RCBTB2, ZNF254, OAZ1, SLC2A13, AOPEP, EPHA7, MAOB, GRK2, CABYR, RAB11FIP4, BRCA2, GPC3, CROT, C19orf18, EHD2, BAX, GRAMD1A, SSX2IP, RELT, SLC3A2, ZNF616, TNNC2, IGFBP5, CYP1A1, ARHGAP42, XRN1, FMO1, RASGRF1, RTKN2, ZNF479, RPA4, DSC3, ZNF117, CD37, NMNAT2, ACSL6, IFIT1, ITGB2, SMC1B, DNAAF6, SLC22A4, GOLGA1, RAB39B, ITPK1, IL17F, ADD2, HOOK1, ISCU, CCNB2, GTF3C4, BBOF1, KDM4A, FSIP1, RB1, FGFR1, ARL6IP1, PIEZO2, OR51E2, GRIN2A, CALB1, BEAN1, GPLD1, BLOC1S2, ACTR3B, FKBP3, RNF141, ZNF24, SEMA5A, SP8, LRRC2, ZNF606, TMX1, PCLAF, EYA4, ASPM, UPP1, MUC5AC, OSGEPL1, CDH24, GPR45, RNASEH1, NACA, CRTAC1, EPN3, TAS2R10, FILIP1, CABP1, PRKCA, PAGE5, DNAJC7, MBTD1, ZSCAN32, OSBPL6, CKMT2, SUPT16H, PNISR, DMD, ZNF277, PPP3R2, TRPM6, NSF, CSRP1, NECAB2, WBP4, ZNF365, HPS3, ZC3H6, TPM4, PLAAT3, ADAMTS3, TRMT1L, SULF1, ARRDC3, STK31, TDRKH, B2M, H2AC15, BATF3, TLE2, NF2, SLC2A5, NKX3-2, RPS28, HP, SEMA3E, GSTM2, DMXL1, VAV1, SRR, NOCT, SLCO4A1, SACK1B, CCNT2, AMY1A, MPHOSPH8, SLC6A6, KLHL14, DOCK4, ARF3, PPP2R5E, PPP3CC, ADAM11, SLC40A1, ALB, ZSCAN4, EIF1AX, ZNF587, CCDC68, FBXW2, ST6GALNAC2, TESMIN, SPDYE1, SLC2A1, IBTK, COQ2, CCN1, BST2, ELMOD2, HS6ST3, DQX1, HTRA1, MAN2A2, AMOTL2, HACE1, KRTAP4-7, SRI, STX7, DMRTC1, CHAF1B, CDK12, RPL13, IFI16, TOP2A, NRP2, ZNF385B, CCDC178, DYRK2, DYNC2H1, ATP10D, CFL2, PLEKHH2, AKAP11, SLC24A5, TTC3, ARHGEF16, PVR, KRTAP4-4, LAMA2, SPINK1, ZNF85, NELL2, MYBL1, VDAC2, ROBO2, PEG10, CABCOCO1, ATP11C, PDGFRB, NAV3, STIP1, ZNF626, GLP2R, GRWD1, MARVELD2, PLEKHG3, KLHL15, EFCAB14, HRH1, INHBC, ARHGEF39, ABCA3, GULP1, COLGALT2, MTHFD1L, CCL2, IL6ST, TRIM43, INHBA, DUSP1, ACADL, PITPNC1, KCNK3, SFRP4, DAPP1, PDGFRA, CXXC4, KLHL18, H4C5, KCNN4, CDKN1B, ARHGDIB, CALCA, SPDYA, YARS2, CXCR4, ZNF347, CNR1, MDH1B, JAM3, CHODL, ZBTB1, CCL26, PUDP, RPLP0, HSPA8, KRIT1, MYCBPAP, EIF3C, SULF2, MFGE8, TGFB2, GSTA2, TAF5L, HINT1, CCSER2, ANXA8, RGP1, COL14A1, FBXO28, PIK3C2A, EGR1, EIF5A2, OR8B8, ASPH, SPAG8, ASAP1, GALNT13, SLN, KIF11, RAD9B, CLIC2, ZNF233, PNLIPRP2, GSTA4, F8A1, GNG2, IGFBP3, MLLT1, LRCH2, KIAA1586, INSM2, BANP, CCAR1, DTNA, DOK6, CPA4, FAM199X, VSTM4, EXOC1, KRT34, PANK1, TP53INP1, FOSB, SERPINE1, MERTK, BLNK, SYCP2, PPP1R14B, KNL1, CILP, RANBP1, FOSL2, CEBPB, UTRN, FOXA2, HPGD, SLC35A4, CEMIP, PIGZ, ZNF430, ADAMTS5, RPL9, MDGA1, IKBIP, AP1S2, TBC1D32, RIPOR2, TMPRSS2, ATP10A, CABP7, FAM120A, ZRANB2, H4C4, PLCH1, CEP350, BCLAF3, LPA, DNAAF11, FCGBP, PPP1R14A, CKAP2, MMS22L, SEMA6A, GCNT2, IGDCC4, TMOD2, CXCL8, RNF32, MRGPRF, HPSE, HUS1B, CASP4, RHOXF1, SLC39A14, CYP39A1, INPP5D, PALM2AKAP2, CCNA1, PRKD3, ZP3, GSKIP, F8, COL25A1, BIRC5, NR4A1, BLTP3A, BBC3, TP53I3, GPC4, UNC45B, ASCC3, SPOCK2, PDCD6IP, SERF2, NEBL, LHCGR, CNTN4, ZNF264, DACH1, DLST, CNGA1, PKIA, FMN2, EPHB4, HMG20A, WASHC4, BMP3, MICU3, FRAS1, PPIA, GALR1, NPTX2, CFAP45, NRG1, TEX10, CWF19L1, SLAMF7, DNAI7, CITED1, TRAPPC6B, ITGA9, UPF1, GPSM2, CTTNBP2, ACTN4, ZNF107, C10orf95, ZFP91, VDR, BMPR2, KCNN2, LGALSL, NUDT10, LETM1, EML4, TRIM24, GLYATL2, PANK2, ZNF518A, GIT2, CLCA2, HNRNPA1, ANOS1, CYP2U1, PSMD4, SERPINB9, AK9, PTGR2, TBX21, SRGAP2, TRMT9B, SLC6A16, FST, HNF1A, SPATA7, RASGEF1B, TNPO1, ZNF431, ZNG1E, DNAH17, KLHL7, IL6R, MARK1, DPYSL2, DMRT1, SFRP2, LRRTM2, HSP90AA1, FBLN1, GLA, RPL38, TLR3, KNTC1, VNN1, IAPP, PHLDA2, C1orf52, VPS13D, MSH2, SMAD7, IFRD2, SLC7A5, ABLIM3, PRKG1, PLPP7, TAFA2, CCN2, ZNF544, ACADSB, SUCLA2, SELENOP, PMCH, HECTD2, LYPLA1, MROH8, HMGN5, FUOM, NFKB2, MBNL3, SOS2, MIF, TTC33, GCSAM, RSAD2, CHURC1, SLC4A4, GAPDH, MRE11, ANKRD1, TUFT1, FLRT2, DIS3, GATM, MKX, DTX3L, ZNF521, EIF3L, TFDP1, MUC3A, MBD5, HMGCS1, ADGRV1, PPM1A, EPHA10, DNAH11, TRIM44, RTRAF, HAUS2, RALGAPA1, UBE2E1, PLAG1, KIF9, CYP7A1, TET1, MAP4K5, DPH3, ADD3, GBP3, PAMR1, ADAM21, RRP7A, SMC5, SDC4, NPL, ERN1, KLHDC1, MAGEB2, CTCFL, IL9R, SLC17A5, ZNF275, RPL36A, RORB, ZNF91, PARM1, MEP1A, IGF1R, AMOTL1, REL, REEP5, PGM3, MYL6, MAGEL2, NCOR1, IGDCC3, ZNF92, RPL37, PANK3, OCIAD1, CRABP1, NBL1, PROS1, CDCP1, ARFGEF3, RNF14, CYBRD1, PLA2G7, RBP1, SOCS1, GRPEL2, SGPL1, ATF2, KLF12, CUX2, ENY2, IER3, GOLGA3, ZNF471, TRAM1, LPP, SSTR4, ZNF25, ZFP82, PNPLA4, RPSA, MKLN1, CLEC2D, EZR, PIWIL4, HELQ, TENM4, TK2, TSPYL2, SERPINB8, POU6F2, RPL7A, GABRA4, CTSB, DIAPH3, PROX1, CRHR1, F5, RELL2, MAPK10, PAQR8, DYRK1B, LRPAP1, ICE2, ONECUT1, PURG, APLF, WNT16, MYH9, HMGN2, NPLOC4, ATM, TAC3, SYNE2, KCNK10, WWOX, ACP3, KLHL3, RAPGEF6, NBEA, KRT14, RPL21, FBXO36, PIKFYVE, FKTN, KALRN, WDR43, G0S2, FRYL, RRP12, TFPI, RPS15A, PCK1, NECTIN1, GABRB3, SLITRK5, PKP2, CYP24A1, KLHL4, SANBR, KCNE5, MPDZ, USP36, MYOM2, C1QTNF6, NOL6, BLTP1, PHLDA1, NR1H2, LYSMD1, IRF6, AR, GNB5, CDADC1, KLHL32, KITLG, RAD21, KCTD1, HERC3, HMGA2, RHOC, MED13L, NUDCD1, ACSM3, BAIAP2, DCLK1, WWC1, ETS1, SEC62, EGR3, ESM1, MYPN, BMP6, LGR5, NEURL1, AHI1, RTL6, PRKN, FRZB, ZCCHC7, ZNF566, RPL30, VAV3, CNTLN, MLEC, MEX3B, CRB3, METTL9, NRXN3, TNPO3, P4HB, RAD9A, CGA, CDV3, BRCA1, HIF3A, JOSD2, TRIM34, TNFRSF12A, SOCS4, H2AX, ARAP1, NACC2, NUP98, CCL25, LRRN3, ACE, HECTD1, CAPS2, SCAMP1, SRCIN1, PLEK2, PCDH7, HBEGF, B4GALT1, HADHA, SCN9A, N4BP2, FBXW10, TMEM47, PRSS35, HSD17B6, PLSCR4, CREB3L2, TRIM49, ATE1, CLDN11, NDFIP2, NEK11, UGT8, ADCY1, MAGEC2, PTPRR, GAPDHS, TFPI2, GNAS, ZDHHC21, CEACAM1, ETV6, FNBP1L, CEP128, MPLKIP, FOXN4, GIPR, ACACA, RASSF4, PDZD2, AMBN, GART, CD164, HSPBP1, VEGFA, COL18A1, NUTM2A, PSG3, PTCH1, LEFTY1, SNX14, CLEC4M, ZNF711, LRRTM4, SCAMP2, FMNL2, ZNF540, SLC16A14, CA3, CLDN5, MMP19, MRPL1, NIBAN3, ZNF208, NUDT12, PURB, LCORL, CCNB3, CATSPER1, ASXL3, LBX1, LHFPL6, RIMS2, FHIP2A, ZNF563, ARC, PCDH19, KLF7, SPANXC, WARS1, NR2C2, MAGEC1, COL2A1, ACTN1, ADAM22, ZNF75D, CDK6, APCDD1, CNGB1, KIAA1143, SGSM3, MCFD2, ATP7B, E2F3, LY6K, APOL4, MYBBP1A, FADS1, TUBGCP3, ANKRD11, TNFSF10, PPIL6, LRRN1, AGGF1, ZNF610, CLCN3, SLC30A2, COL12A1, ERG, E2F5, GNG10, PLGLB1, H2AZ1, CSF1R, ABLIM2, MRPL51, CHRM2, S1PR5, SMOC1, ZFP28, CDT1, TSGA10, HADH, MDFIC, SPAG17, CYP3A5, NAPEPLD, PPP1R12B, PPP2R3A, SNAP25, GNRH1, SLC1A1, SENP7, DPH1, CNTN1, ORC3, JAM2, BKGD, GLIPR1, ZNF623, SLC7A11, PPP1R12A, FNDC3A, PRUNE2, DST, ITIH5, IKZF5, ID2, KRTAP4-8, CCDC191, KATNBL1, PAIP2, TRIM74, RASAL1, EDN1, RFX6, CTNNB1, C9orf85, MAGEA2, ERO1B, ZMAT3, ZNF596, TMEM35A, FGD3, MLH3, DRAP1, LIPG, ANP32E, MAP2K1, IFNAR1, JUNB, CDKN2B, SNX10, ZAP70, RAD51B, GCNA, ZBTB24, F11R, IQSEC1, ENPP4, DUSP3, SLC35A3, AIF1, SHLD2, APPBP2, RAB33A, NCF2, COL4A3, RIBC2, DIAPH1, SPRY4, PPP3R1, GRK4, PLAAT5, CUL4B, PHPT1, CD68, NR0B1, HDAC9, FDXR, GPC6, LRP1, CGGBP1, CTNND2, ZNF181, GSTM4, PSG4, ATP6V1C2, LDHD, OR8D2, TNC, NOL3, BTG2, LMAN1, HELLS, SH3YL1, C1QTNF2, KCNE2, MAP3K20, APAF1, MAGEB6, PIK3R3, RGS20, CAST, PCDH10, CGB2, SRP9, SBSPON, NAIP, FAM193A, PLAAT2, STYK1, PCM1, ABCA5, CHST6, NAP1L1, ZNF273, MFSD12, ATP6V1B1, PRKACB, ZNF486, SURF6, VGLL4, BCKDHB, MAMLD1, PDE6B, SLITRK3, MVP, GRIN2C, WNT4, RPL6, SUGT1, COL17A1, ZNF83, NOLC1, PLCB1, TUSC3, AVIL, FBXO15, CXADR, DYNLL1, TIGAR, SSPN, SSR3, ZNF585A, KLHL5, SOX11, RELB, MPDU1, N4BP2L1, ADARB1, PWWP3B, KAT6B, SAMD4A, TST, IMPACT, CCT5, SCG3, RBKS, PMAIP1, ZRANB3, M6PR, CFTR, RAB7B, LCE1A, CALR3, ZNF594, NES, EIF3E, MYOF, ALDH2, CEP44, LRRC14, UBC, SMAP1, ZNF441, FOXO1, ASTN2, ANKIB1, VAMP7, RPL34, CD44, RECK, SP1, RPLP1, LMOD1, ZNF469, TOX3, STAG3, EDNRA, ARMCX3, IPO5, VPS41, TLE3, GTF2A1, STAU2, FMN1, DENND2A, APOM, SLPI, RGS5, OLIG1, DACH2, POLK, SEC24A, PSIP1, NFASC, NREP, PRDM16, ATP7A, DYNC1LI2, LRRC8A, FKBP1A, GPM6A, MAML3, LTBP2, SLC44A2, DERL3, KCNB1, MCEE, IL20RA, FAM149B1, MYO9A, TNKS2, AFF2, ARMC8, CXCL12, PIK3AP1, SMPX, HLA-C, H2AC11, BRI3, DNAI3, PM20D2, TGFBI, LCE1D, COL21A1, MAPK1IP1L, CLUL1, BUD23, EIF3D, PTP4A1, EXOSC3, DPYSL4, MCCC2, SH3BGRL, MAGEA6, PNPLA7, MDK, GAB1, CARF, TMTC1, KCTD13, STON1, CELF6, GPX7, RPS3A, FAM13C, DUSP6, VPS52, SLC35F6, ANKHD1, RHPN2, SLC8A3, CCDC88A, OPN3, GOLGB1, ATP5MC3, JAK1, SIAE, RTL9, SLC26A7, FADS2, CENPN, UBE2I, ARHGAP4, SLC22A3, CILK1, DYRK1A, NID2, RPS10, BEX1, SMOC2, CLTRN, NECTIN3, EIF4A2, H2AC21, RIOX2, EXT1, NDOR1, OR8D1, VN1R1, ELAVL2, ADGRB3, SH3BP4, HMCN1, PLA2G4B, ATRNL1, SMARCE1, ILKAP, IFI44L, MMD, CRYL1, SCLY, TUBB, TBC1D5, BTG1, IRAK4, BRMS1L, LBR, BEST1, CPEB3, VSNL1, MBOAT2, SKIC3, IL22RA1, SAG, SHPRH, TSPAN12, DIAPH2, RFPL1, INTS6L, MVD, TMEM268, OR5L2, DHDDS, RABGAP1L, SPANXA2, WAPL, IDE, NHLRC2, MCL1, RTL5, NFE2, SPRED2, RASGRP1, EIF4A3, ERBB4, RUNX1, TXNIP, SCUBE2, RNF38, YBX1, MTCP1, ZNF32, LEPR, VCL, P2RY1, PCNA, ATRX, GRB2, CSRNP1, MADCAM1, SLC38A2, THBS1, GABARAPL2, CCND2, CHCHD7, MYO9B, MYOZ2, STXBP5L, PKDREJ, WDR33, EFCAB11, PCSK1, RCAN2, FMNL3, WDR82, GABRB2, TAGLN, NRIP1, EIF4E3, MNT, FZD3, SUGCT, MDM2, KCNT2, DESI2, ADAMTS9, NAV1, APOBEC2, GPR161, LRP10, CHD2, GAL, PCDH9, IYD, ANK3, LCE1C, CLCN4, TFF3, PTPRK, STC2, MAFK, GABRE, MGLL, PCLO, PPEF1, SRPX2, LARP4B, EZH2, RPUSD1, ABCA12, TAC1, HIP1R, NHS, CXCL5, LONRF3, HDAC6, TBL1XR1, RPL35, DSP, COX6A1, ZNF546, COL4A4, NAP1L2, ADRB2, USP31, CDH10, NTNG2, ZFP90, KYNU, HEMK1, ADAMTS6, CAVIN1, CIP2A, FAM20A, TRPC1, LDLRAD4, CD163L1, HIPK3, MANEA, PLXNB1, MAGED1, TLE5, COL19A1, FGFBP1, TCEAL7, FEM1A, TSPAN2, SMARCA1, EDEM1, ALS2, SLC1A2, NAP1L3, EFHD1, FGF7, PBX1, TSC22D1, MAP3K13, ANXA2, H4C13, LYZL4, RPL10L, PHIP, GCLM, ASMTL, SYTL4, CGN, FGF12, LRP1B, ZNF141, EMG1, IGF2BP1, DUSP4, THG1L, CHCHD3, MAOA, KLK3, OLIG2, EML2, YTHDC1, NPAS3, FOLR2, ANTXR1, KCNK5, ZNF493, GNG13, KRTAP4-2, WDHD1, RPL7, LDHB, PCSK9, BRF2, ZNF655, STIM2, FCHO2, CD247, FRMD4A, CARD14, TRIM11, GSE1, PPP4R4, SELENOH, HOOK3, RPS2, MEST, ALKAL1, FN1, RPL10, ARID5B, TRABD, DSCAM, SPAG9, TSPOAP1, ZNF423, BHLHE40, CCND1, TNFSF4, SUZ12, RRP15, TWF1, NCOA2, RHOT1, SH3RF2, ICAM5, ITGA8, ZCCHC2, TUBA4A, OSBPL8, P3H2, BRIP1, FZD10, GMFB, CAPZA2, ERC1, CTNNA3, HNRNPU, MAML2, CRYGS, SERTAD1, CRYZL1, LRRC17, ATF4, ZFYVE16, ADGRF5, CCP110, HSPB8, PCDH18, AKAP1, VIM, TRIAP1, BCL2L11, NFAT5, ZNF429, XBP1, THAP10, KLHL22, SNX16, GMPPB, TSPAN32, TNFRSF21, CCDC171, CDC25B, C3AR1, CDK5R2, GLYR1, B4GALT6, SPATA6, PI4K2B, SEMA3D, HDGF, WDFY4, ANKS6, INIP, NRCAM, SHOX2, NEK7, RHEBL1, SENP6, ANKRD26, ACP1, GNG4, HSPA1A, ZKSCAN1, OGT, ARRDC4, HNRNPA3, PMS1, TPM1, MYH2, SP140, PTPN13, OSMR, DDX5, LIN7A, PLXDC1, SRPRB, RPS25, SLC6A15, POU5F1, SCOC, THADA, ZBED3, ZNF675, TXNRD1, TSPAN9, RAP2C, CCT8, F2, WFDC2, ZNF396, ANKRD10, MECOM, GADD45B, MAFF, CLMP, NUTF2, ETV4, ESRRG, CFAP263, COTL1, PTMA, RPL3, SCAF11, TNFRSF11B, TOX, EPHX3, IPMK, GK, FREM1, AJUBA, BACE1, RPL22, ABCB10, ANKRD20A1, SLC9D1, CSAD, ABCD2, MAP4K3, PIK3R1, TCIM, USF3, LAMC2, LIPH, ZNF367, CR2, DNAH3, MOB1B, APC, CDK18, CYB5R4, NID1, C5, MLLT10, PLXNA4, ATF7IP2, RARS1, SNAI1, DCLRE1C, RP2, POLR2A, NEK9, N4BP2L2, METTL1, MGAT3, PHLDB2, MAPK4, DOP1A, ANKRD6, FAM3B, MMP11, TXNDC16, RRP9, MIMS2, PTPN11, CNDP1, PGAP1, CLGN, SECTM1, RAB11FIP3, EVI5, MATN2, RFTN2, GHRL, PRSS23, COMMD4, SLC25A51, PCNP, MAP3K8, ZNF100, ATOH7, ADAM23, CELF2, CMTM6, RGS4, ETV5, TET2, ICA1L, RPS3, COMMD6, TCEA2, FAT3, ZNF586, CFAP70, NGFR, ACTA2, VPS13B, TMEM120A, LANCL1, LCA5L, ATP2A2, ZFAND3, SLC25A24, CLTC, SLC7A10, CD86, GOLM2, ALG3, SEL1L, NUAK2, VPS13A, CFAP97, MKNK2, WDR37, LRRK2, KMT5B, MYO6, CD72, ALOX5

Column: 1471-2164-10-241-S4.doc-0-Gene
Caption: gene, PCR reactions were run three times on one sample. PCR was performed on Chromo**4**  Additional file 4List of primers used for RT-PCR. Abbreviations: see table 2  Click here for file
Genes (22): BMPR2, KITLG, BRCA1, CCN2, VEGFA, RB1, PDGFRB, ZNF24, ATP7A, CCNB2, BRCA2, GADD45B, ATRX, THBS1, MYO6, IFI16, NRP2, RECK, SEMA5A, ATM, C5, FOXP2
